Paper: PMC9190230
Source: Rummagene, which extracts columns of genes from supplementary tables. Genes are given as human symbols even where the study used another organism, and not in the table's order.

Column: DataSheet_1.docx-3-Gene_Symbol
Caption: on the degree of glandular differentiation (23, 24). The clinicopathological data is shown in **Supplementary Table S1**  Click here for additional data file
Genes (10): CCNA1 TGFB1 CDK6 CCNA2 AURKA CDC25C BIRC5 CDK2 TPX2 LIG3
